Gene lists read by software from the paper's tables and supplementary files (Rummagene). Names were converted to human gene symbols, whatever the organism studied; row order is not kept.

Genes (6): FEN1, MCM4, MCM5, MCM7, PCNA, PRIM1
Column: pharmaceuticals-15-00262.nxml--Gene_Name
Caption: comparative 2−∆∆Ct method. The specific sequences of the target gene primers are presented in **Table 1**  Primers for qPCR analysisβ-actinReverseFEN1MCM4MCM5MCM7PoLA1PRIM1PCNA

Paper: PMC8953248
